Gene lists read by software from the paper's tables and supplementary files (Rummagene). Names were converted to human gene symbols, whatever the organism studied; row order is not kept.

Genes (6): CDH5, ITGAV, SELE, PECAM1, MCAM, NOL3
Column: jcmm0013-0454.nxml--Methods

Paper: PMC3822508
